Paper: PMC13753672 (part 21 of 61)
Source: Rummagene, which extracts columns of genes from supplementary tables. Genes are given as human symbols even where the study used another organism, and not in the table's order.

Column: PTR-40-6154-s001.xlsx-Sheet1-Unnamed_53
Genes (2232): DDI2, PELI1, JAG1, CCNL2, SESN3, USP25, ADHFE1, CFAP100, TMEM72, FAM13C, FBXO30, CEP290, EPHA4, FAM76B, C1GALT1, HLTF, ITGB1, FBLN5, PNPT1, KIF3A, SH3GL3, MORC4, TAOK1, MT-ATP6, HNRNPA3, CLDN19, GXYLT2, ESCO1, PCDHGC5, SERBP1, SMOC2, PCDHGB1, TRIM24, PIBF1, TPR, LFNG, TOP2A, RGS20, COX20, CARNMT1, RANBP2, ABHD17B, PNISR, SYAP1, MAN1A2, ACTA2, CDC14B, CREBRF, JAK2, SLC26A2, UBE2G1, SMCHD1, ZBTB20, KMT2E, SELENOP, RFX7, STX1B, TPM4, SHCBP1, CACNB2, TNKS2, DSE, LRRC75B, LRIF1, TBC1D31, ANGPT1, CDO1, KRCC1, CLVS1, RNF125, TSGA10, BCAP29, CFAP97, RICTOR, SF3B1, NUDT4, S100G, HYLS1, RHOBTB3, PLAC1, EMP1, UBD, NPHP3, TMEM220, NAMPT, UBQLN2, GBP6, BORA, LRCH2, CCNB2, ACBD5, COL5A1, PI16, FMNL2, IFT80, MARCKS, EPM2AIP1, COL4A5, CDC14A, KRT83, PRPF38B, LRRC17, TTBK2, MECOM, ACOT11, FYTTD1, FAM135B, TPPP3, PRC1, EGR2, LOX, SPHK1, FXYD1, CC2D2A, PPL, TMEM45A, AK5, NPAS4, CNOT4, AFF4, APOBEC1, SRGAP2, SLC2A13, ANKRD12, KTN1, CXXC4, FMR1, GPHN, DIAPH2, NFIB, SERPINC1, MTMR7, PIPOX, CYB561, ALMS1, ZKSCAN3, VDR, OXR1, POSTN, LIPG, RGS8, BRWD3, LCA5, ERCC6, ACSL3, GLIPR1, SNAP23, EXOC5, EPC2, CKAP2L, PPP2R3C, PDGFRL, ADD2, SHPRH, PCDHGB6, TCEAL9, SGCD, C4B, AKAP11, FCHO2, CAMSAP2, ZFP62, KAT6B, PNN, MTUS1, NPAT, ECSCR, CSDE1, PPIL4, CEACAM1, IDI1, REP15, CHD6, GRPR, KRT19, NXT2, TRIP4, STAG1, NSD1, ARHGAP12, STBD1, EIF2S2, SNX25, TNRC6A, PPEF1, BOC, PPP3CA, NCKAP1, KAT2B, UPRT, NAA50, KLHL33, KPNA3, PDIK1L, CAVIN2, ESR2, GPR135, RALGPS2, CLN3, OCRL, NOTCH1, PLK4, MAP4K3, ARL15, TSC22D2, CSNK1G3, PHTF2, PCDHGA8, TRIP11, TINCR, ZMYND11, MSI2, ITGA6, SFXN2, IFI44, CEBPG, IL6ST, PUS10, PPP1R12A, LGALSL, CNOT2, SGPP1, KIF20B, PDCD4, TRAPPC6B, SEC23A, ZFAND1, TBC1D12, NUSAP1, TMEM170B, MAGI3, RAPGEF6, LRRCC1, ANXA1, TGS1, FBXO11, COPS2, IKZF5, NEDD4, GPCPD1, GPC3, ZKSCAN1, HAUS6, PIK3C2A, RDX, TBX18, NHSL2, MAP2, LPAR6, WASL, USP47, RSRC1, RNF138, CWF19L2, ANKHD1, APC, UPK3B, RALGAPA1, AGER, FAM124A, KRT13, SAMD9L, CHD2, KLHL15, SPON1, CD2AP, SREK1IP1, DMTF1, PTN, GJB5, TBX15, TAF1D, BRCC3, INPP1, VGLL3, HERC3, ADAMTS1, RUNX1T1, SWT1, KIDINS220, CDH11, ITGA1, SLC25A46, IL11, NSRP1, SOWAHC, RANBP6, GAS2L3, PMS1, EML4, DBF4, DCLK1, TLE2, TBL1XR1, PDLIM5, DQX1, SEPTIN6, TMEM260, ARL1, EVI5, SECISBP2L, RCN3, QSER1, RFX3, SUCO, SLC5A9, SNED1, IREB2, MAB21L1, CEP55, SH3TC2, COX6A2, ARHGAP18, ABCA9, CD74, IL6, KIF5C, RBMX, COL1A2, DCN, MBTD1, KLK14, METTL4, MYCBP2, PTBP3, KLHDC8B, MEF2A, FANCB, ANKRD55, ZBTB33, LIFR, SLC25A36, MFAP5, RAB27B, VLDLR, COL16A1, UBE2W, MX2, CDKN3, FAM114A1, USF3, AHR, ARMCX5, REL, GABPA, ROCK1, CD248, CELF3, PRPF39, MLLT3, SMIM10L1, KCNN3, RBM41, LCA5L, ORM2, PAPOLB, TTYH1, ESCO2, MTSS1, HYKK, ORC4, RBM6, AP3B2, MERTK, SMC1A, USP16, AKT3, CAPRIN2, PPP4R3B, PREX2, DCUN1D1, MAML2, NOP58, PLCB1, RB1, PUM2, MIOS, GOLGB1, ABCB11, ZDHHC17, AFAP1L2, DOK2, VPS54, VMA21, H2BC4, MT-ND4, TMEM95, POLA1, CEP350, SNX4, DMAC2L, DGKH, PTPN4, MSL2, UBN2, ANLN, CALU, CKAP5, CERT1, PIWIL2, ACVRL1, TOP1, PGK1, TBC1D19, SLC25A27, EBF1, ATXN7L1, TOGARAM1, ORC3, SMC2, TDRD3, NCOA1, PKNOX2, AGO3, SHOC2, MDM4, CEP192, MID1, CDKN1B, ANK3, ICAM1, RNF19A, MIB1, ATAD2B, PDE1C, DENND4C, ABCA1, PDCD10, TFAP2A, FAM133B, WAPL, STX11, H2BC8, ZBTB37, GXYLT1, MPHOSPH8, PTP4A2, SLIT2, SRSF11, ESF1, PAPPA, ELOVL6, TBXA2R, WWP1, LNX1, ZNF260, LIMS2, SPTY2D1, DENND1B, PHKB, PRSS23, INTS6, STK17B, ATP11B, PLEKHN1, TOP2B, CEP295, CCAR1, DARS1, FAM169A, H1-0, HERC6, GRK5, RASGRP3, PCM1, FEM1C, GLCE, TET2, PRSS53, ANKRD44, CLCN3, RNASE10, PPM1K, CEP83, RFC1, KDM4C, KRAS, ANXA9, PLS3, LAMA4, NBN, RBM20, RBM4B, HOOK3, ARHGAP5, TCF7L1, PROKR1, ANKRD17, LRP2BP, ACER3, MICU3, SETX, PLA2G4B, NIPAL1, ZFR2, SFR1, COL2A1, CNGA2, EEA1, ASPA, RECK, EFCAB3, SEC62, TCEA1, ABHD18, STX17, THOC1, TCP11X2, RBMS1, MEGF9, TWSG1, UBA5, GAS6, COL4A6, USP9X, HSF2BP, MAGT1, RWDD3, DNTTIP2, MT-ND1, ARHGAP33, SLTM, COPZ2, ACAP2, RASSF4, ZKSCAN8, CENPF, DENND4A, GREM1, ODR4, PRP4K, IL1RN, CCP110, CCPG1, SPTBN1, NEK7, PLOD2, CAST, FAM204A, HSP90B1, CEP57, PWWP2A, AKAP5, RSU1, NCALD, ARMC2, LPGAT1, TIA1, CCDC34, ANKRD35, LRRC39, OTUD4, GEN1, ZNF318, ANP32A, MEIS1, SUZ12, MYADM, RSF1, SYDE2, MYCBP, FHL1, GUF1, GHR, KYAT3, CLASP2, NPM1, NPNT, PHYHIPL, EIF3A, ASPN, ERCC6L2, TCF4, BRAF, DDX50, RASA1, PDS5A, SBF2, GATA3, TFRC, MTM1, PI4K2B, GABRE, MLLT10, HMGCS1, ANG, CHMP4C, CNTRL, CTBS, SYNE4, UBA6, CEP85L, SKIC3, PRKAR2A, SLC4A4, FAM120C, RLF, NUFIP2, NUAK2, N4BP1, ISM1, ZFYVE16, DDX10, DKC1, ZFX, PHIP, ABCB7, FXYD3, TENT2, H2BC9, NTRK3, HOXA3, STK3, ZDHHC21, DIAPH3, ZHX1, PNPLA8, CENPK, RABEP1, SPIB, CTSO, ELAVL2, VPS13B, ADGRG6, BGN, HAS1, STEAP2, DDX5, CYGB, CD109, ENAH, FER, CCL28, PBX1, CCDC15, ARHGEF15, PDS5B, DNM3, BPNT2, RSBN1L, RBM26, CTDSPL2, GLIPR2, GLS, SOCS2, SLFN5, CAV2, KLF12, ACVR2A, DGKA, TCEA3, SLC25A40, BNIP3L, ATP7A, PHF14, URI1, CCDC191, GK5, MEDAG, CFAP69, ASH1L, OVGP1, CEP170, PI15, PRELP, GABBR1, USP33, OXCT1, UTP14C, SPP1, USP53, FBXL3, PANK3, FAM8A1, AMOT, ARMCX1, OSTN, ZBTB10, SANBR, DACH2, PPP3CB, RPGRIP1L, H1-2, SLAMF8, CSGALNACT1, PRSS27, TMEM161B, CUL3, MKLN1, PHC3, ITGAV, ATAD1, GBGT1, DDX60, DYNLT3, PPIP5K2, PLXNB3, F2R, MAP2K6, F8, JMJD1C, CSPP1, SEMA6D, FPGT, RAP1A, SH3RF3, PRUNE2, FRK, PLEKHA6, KCNRG, AGTPBP1, SCAF11, GPBP1, ZEB2, CCNG1, DLC1, SLX4IP, HOXA6, PDE3B, ARNT2, TRA2A, RSBN1, FOXN2, SORBS1, PRKD3, TNFAIP6, COL6A5, MTF2, PRKDC, PICALM, CDC37L1, CCDC148, USP32, IDS, LIG4, CHORDC1, FCHSD2, PRKCG, GFRA1, CAPZA2, FERMT2, HNRNPH3, NR4A2, PLEKHH2, ACKR3, FAT4, SLC12A2, RMND5A, POGLUT3, DHX36, TRABD2B, ERBIN, PIKFYVE, UNC13B, RUFY2, TGFBR1, ADGRE5, APPL1, ZBTB46, IFT88, PWWP3B, CALD1, LGALS4, WT1, FNIP1, RNF207, KLHL28, CDON, RIPPLY1, PDE1A, PHYHD1, HSD11B1, KRT7, EIF2A, AGPS, GAB3, GOLIM4, ZFPM2, TMEM64, PURB, TATDN1, LDHD, TRPS1, RAB39B, OGN, FAM107B, NR3C1, FAM227A, SCYL2, LNPK, TRPM7, CHIC1, TRAPPC2, CASP14, CLK4, LAMB3, XK, CDHR1, SLC5A8, FUT8, ULBP1, MUC2, DYNC2H1, HEMK2, RAB2B, CDKL2, PIGN, IL1RAP, ENPP3, SPACA6, RPS6KB1, NEK1, NPR3, OAZ3, PALS1, CISH, ARGLU1, PIF1, ECM2, DLX1, NPPB, TOM1L1, MBTPS2, CEP70, TRMT13, ZFP57, ABCG4, LDB3, AMMECR1, SUV39H2, CCDC71L, SLC9A9, SVIL, GLT8D2, GLIS2, RNF13, PDZK1IP1, DCLRE1C, GMFB, NOX4, PDE7A, PYGO1, HPF1, INHBA, UBE3A, GSAP, ROR1, DNM1L, HERC4, BMAL2, VPS37A, E2F5, SCG2, SYCP1, LPP, LIN7C, SMG1, CAMK2D, EFR3A, IGF2BP3, TMEM184C, GSTT1, RPS26, SEMA4G, KRIT1, ZMAT1, SPAG9, FAM13B, PRAG1, CCDC80, GPR75, CCNH, SP100, PITPNM3, NR2F2, H1-3, RTL5, ZC2HC1A, ATP13A3, FAM107A, CDKL5, HECTD1, FBN1, HGF, RSRC2, RNASE4, WAC, MAP3K2, KIF4A, ABCA4, GPER1, OSMR, UFL1, AIF1, FGF7, DEPDC1, IGIP, FAR2, PABPC1, LYSMD3, ATRX, CEP95, CNOT6L, SYNM, TMF1, IKZF2, FXR1, YTHDC1, SPIN4, YAE1, SORBS2, POLR1F, PLXNA3, PPID, UBR1, CUL5, WASHC4, QTMAN, PIK3C2B, NKTR, MED14, LPAR4, ACTG2, CDC27, XPNPEP2, OFD1, TRIM33, LARP4, LCLAT1, UBXN2B, GLMN, CASK, EIF5B, U2SURP, ARHGAP11A, PRKCA, SCLT1, CENPE, FKTN, PSME4, SOS1, PCYT1B, TSTD1, KATNBL1, FUNDC1, AMT, KANSL1L, PTAR1, GBP7, KMT5B, DCAF17, ELL2, ZSCAN26, IQCB1, ASAH2, ASS1, CATSPER2, TNFAIP8, SETBP1, IMPACT, BRCA2, ADAMTS2, SLC18A2, RNF38, GNG2, ADAMTS10, FAM20A, MSS51, RTF1, ERAP1, POLQ, TET1, NRBP2, PAXBP1, WRN, PPP4R2, EDNRA, HPS3, TAB3, GOPC, COL11A1, DMXL2, ARSJ, ZMYM2, PNMA1, UGCG, DUSP8, BCL11B, ZAN, NUCLEOLIN, TIMP3, RND3, AEBP2, SEPSECS, FLT3LG, TTC3, TPX2, SLC36A4, TXLNG, MEIOB, MOB1A, CDH2, LCORL, SAMD5, CACNA2D1, DYRK2, KIF18A, FSTL1, PUS3, CCDC17, PLAU, EPHB6, CELF2, FOXO6, SCN2A, CCNT2, ECHDC1, PIGA, MBIP, CHPT1, RIOK2, AP1S3, CNEP1R1, ATXN7, PPARGC1A, AP3M1, LENG8, BDP1, RAB36, CALHM5, GNAI3, KLHL7, THOC2, ALPK1, TRPV2, CCDC50, ATM, NAP1L1, CASD1, MPP7, FGF2, ADAMTS15, PPP2R3A, NFIA, TRIM43B, MATN2, DNAL1, SEPTIN2, AVL9, XPO1, SLC12A5, COL1A1, CP, MTERF2, TPP2, ACTR2, FANCM, ZFAND6, APLP2, R3HDM1, SLIT3, BIRC2, KLHL23, NAA16, ITCH, LAG3, KDM6A, ZFP37, TBC1D15, GORAB, GOLGA4, SP3, KIF14, FBXO5, TMX3, FZD5, TGFBR3L, USP2, ARFIP1, ZFC3H1, GREM2, TUBB2B, FGFR1OP2, SNX14, ID4, LRRC4C, PDK1, STX16, PURA, GCC2, CCDC25, GPHA2, PYROXD1, B3GAT2, CCDC138, F3, GPR173, TLR1, KIF11, SAMTOR, CCDC90B, KIF21A, FAM111A, CBLN3, TYW5, TUT4, ULK2, RBBP9, ZC3H12C, KLF4, ATF2, MACF1, HIPK3, TNFRSF25, ASPM, GGNBP2, ABCA5, DENND11, NDRG1, RPGR, RELL1, WFDC12, RAB5A, CENPC, TSPAN32, CPAP, DENND2D, SEC16B, ZYG11B, RESF1, ASCC3, ARL14EP, ADAM10, ARID4A, INO80D, ZC3H7A, POLK, BIRC6, PRRG1, ZBTB1, DRAM2, CHST3, THY1, MTIF2, PCDH19, ADAM23, SETD2, TRIQK, ZBTB41, RP2, KCTD14, ABRACL, ZC3H12B, SGO1, P2RX3, BICC1, LPCAT2, ZC3H6, MET, CREB3L1, SRPK2, JAM2, WNT2B, RAB6A, YTHDF3, TMCC3, ALCAM, SMARCA2, NECTIN3, SELENOW, IGF1, RAB30, SYNPO2, MSRB3, F5, PTPN2, PRSS22, SSPN, CLEC2D, FAM120A, TFB2M, AMN1, KIN, ZRANB1, SLC8A1, KANTR, SLC2A10, DNAJB4, WDR44, HDX, SENP8, RNGTT, PAPOLG, AKAP7, ZKSCAN2, SACM1L, CEP112, CAPN6, EHBP1, SDC2, SHOX2, TMOD3, SLC30A4, ZMYM4, CELF5, SPOPL, TLCD3B, SLC15A2, TTLL3, ZBED6, KRT17, MYL9, ABCE1, MID2, PKIA, LNPEP, RNF2, GNAL, GGT7, GDPD2, STRN3, ARHGEF9, UPF2, RGS11, NUDCD1, MTO1, EEIG2, MIA2, ETNK1, PSIP1, VEPH1, VEZT, PHF3, PRICKLE2, SYNC, ARMCX3, UPF3B, UGGT2, ITIH2, RERG, FAR1, SPATA6, INTS6L, SH3BGRL, SLC7A3, PPP1R3C, NSA2, N4BP2L2, CTH, TAF9B, GGT5, CYP11B1, CALML4, CUL1, NLRP2, CDC42BPA, ADSS2, SEMA6A, MFSD2B, FILIP1L, COL8A1, STYX, RTN4RL2, NHS, SSB, SPDYA, MN1, ZCCHC18, SLC35G2, SERINC1, PGGT1B, SLC25A32, PRIMPOL, TERF1, COL5A3, DBT, PRR14L, SH3GLB1, GPC6, CAPN7, ACTA1, NEGR1, UBXN2A, KRT15, RNF170, IGSF6, NAE1, LRRC70, SGCE, TBX6, KCNK3, TMEM87B, CFP, ITGA11, MYO5A, EIF5A2, RRM2B, SYT13, CBLB, TM6SF1, MAP9, PRPF40A, ACBD3, CNOT6, FAM228B, SH2D3C, LARP4B, BMI1, MAP1B, CACYBP, KDM3A, SLC7A5, UBA3, APOD, DIPK2A, MYLK, MT-ND2, LRCH1, CCDC39, DENND10, CPNE3, YME1L1, CKAP2, PPIG, MGAM, SLC16A6, PAPOLA, SCFD1, RBM7, SLC25A24, TMEM106B, TNNI3, ADAMTS12, SFMBT2, NPFF, NMUR2, BUB1, NHSL1, LATS1, NFAT5, PAQR8, SRSF10, PPP6R3, RIC1, ATF7, LARP7, PRKACB, TRIP12, HAUS3, ZRANB2, EMSY, ANKRD26, AP1S2, CLU, SLC30A9, CACNA1A, RBP2, ZNF292, SEPTIN7, MT-ND6, NREP, EPRS1, REXO2, PCDH18, PYCR1, KCTD9, MT-ND4L, NEU3, BNC1, PCDHGA4, N4BP2, PFKFB3, TMSB4X, FBLN1, MZT1, GLIS3, KIF15, CARF, P4HA3, PSD3, CPED1, UNC13C, ZMYM5, ALG6, TUBB4A, ANKIB1, SLF1, MOSPD1, ARL13B, S1PR1, OLA1, LBP, P4HA1, PLPP3, DTNA, IZUMO4, DAAM1, ODF2L, DPYSL3, TLR6, RNFT1, ATXN1, COL3A1, MBD5, ATAD2, ONECUT2, STXBP3, CASP8AP2, NEMF, SPATA1, CREB5, NIPA1, EFCAB7, ARID4B, MPDZ, TCF12, CCN4, STXBP4, MAN2A1, BMPR2, KLF8, REV3L, RALA, STARD10, TRAF3IP3, RGS5, ZBP1, CCDC47, BMAL1, STEEP1, SMARCA5, ARIH1, PPP4R3A, YTHDC2, TRPV1, SLC16A4, TRNT1, CAPS2, DOCK7, ARL5A, NIPBL, HECTD2, TRIM23, PDGFB, TCERG1, KBTBD8, FNBP1L, DDO, G2E3, CPEB4, FAM199X, DOP1A, NIN, PUM3, RBM43, MBNL1, MND1, QKI, GRIA1, MAPT, TASOR2, TMEM123, DZIP3, KIF27, KLF7, MMP9, LIMCH1, SAMD8, TMOD2, AP5M1, DZIP1, PTEN, KLF6, HMGN5, EBF3, KCTD15, THAP2, RYK, ARAP3, RIF1, SACS, PARPBP, ADAM33, HIF1A, NOTCH3, TAF9, CD38, LMO4, BDNF, CAV1, MTPN, ARFGEF1, WNK3, CDK8, MTX3, UBE2V2, RLIM, SSBP2, CCDC18, UBE2Q2, HACE1, TM6SF2, SLC1A5, EIF3E, HELLS, TLR3, MDFI, CEP162, SP140, DCHS2, RAB40B, H2AC6, SCAI, ANKRD37, C3, OGT, PLEKHA1, GBP3, SNX10, RC3H2, NPAS3, PLAG1, IL18, MKI67, VEGFA, SLAMF9, CAMK1D, SVEP1, GDPD3, LMBRD2, FNBP4, ADAMTS14, PROB1, PRR5, ALDH6A1, MEGF6, OSBPL8, JCAD, CKLF, AKAP9, VCAN, DDX46, CAPNS2, SLK, CHRD, EGR1, CDSN, DRP2, MAP3K14, CDC73, XRN1, NCAPG2, KIF23, HOXD3, GPC4, IFT81, ETFRF1, FHL2, APP, TASOR, GPR85, PSD4, TUG1, SMC5, NSUN6, UBTD2, VCPIP1, FZD4, IL2RG, ICE2, ARL5B, TRMT10C, CWC27, COL28A1, XIAP, KDM5A, SENP7, FAM162A, FAM193B, RASA2, ZBTB26, SEPTIN10, YIPF6, CCN3, GULP1, POLR3G, TLK2, SMC4, TIPE1, BTBD1, RMI1, USP45, VIM, TNC, DHRS9, CBX3, PEG3, NEMP2, MYO9A, PTPN12, AXDND1, ATP11C, ARRDC4, CASP4, RABGAP1L, WDR43, DPP8, CWC22, IKBIP, FBLN2, CLDN2, RNF32, ARHGAP31, MX1, MIS18BP1, ZNF431, NUCB2, MASP2, PHF10, RBM39, RNPC3, RAP2C, TAGLN, SMIM40, NRG1, ARHGEF6, MINDY2, SLC35A3, RBIS, RAD50, COXFA4L2, TNFRSF18, LRRC55, DOCK11, NR1D1, EML5, MBNL2, TUBB3, TGFB2, SRSF5, CNOT7, PTBP2, MAMDC4, RYBP, TNNI2, UTRN, CLMP, ROR2, RAB6B, MT-ND5, TFPI, SH3KBP1, ANK2, SORCS1, GKAP1, MYEF2, STARD6, VPS13A, ARMCX4, AFAP1, RAB11FIP2, DSEL, IFT74, MAF, RPF2, ISOC1, COL5A2, CCNYL1, EIF4E3, MPHOSPH10, MIPOL1, SNAI2, ADCY1, LIMS1, MEX3C, CIBAR1, MOB1B, CLK1, ANKRD16, BLZF1, ZCCHC7, GIPC3, CENPQ, LMOD1, HTRA4, NEIL3, ATP2B1, ITGB3BP, SCN7A, ZC3H15, BRWD1, MTCP1, PARP16, ITGB4, CLIP1, MYNN, DGKI, ZNF445, AP4E1, PLEK, SP4, AZI2, BMPR1A, GLCCI1, TAB2, TMC3, HOMER1, TBC1D32, CYP46A1, PDE4D, USP34, CYP27B1, MMP17, UVSSA, ZSWIM6, GNPTAB, XPO4, DDIT3, NAB1, DRC8, SLC17A9, JARID2, MYBL1, ABI3BP, KDM7A, ARHGAP21, NCK1, CCNC, MGP, TRO, LPL, ENOX1, OMD, RNASEL, COG5, ATP2A3, FST, DPY19L4, EXOC6, VCL, ISLR, CFAP36, ITGBL1, GGT6, RAD17, MTDH, IFT25, RB1CC1, PPIC, DST, TNMD, ADAM12, MTURN, B2M, USP15, PRPS2, ABI2, PRRC1, PID1, CCDC174, MANEA, SMARCAD1, BNC2, TRMU, ARHGAP29, TRAPPC8, ZFHX4, DPEP2, CNTLN, MYSM1, CD34, UBR3, CHM, RGS2, PJA2, MASTL, SELENOT, VBP1, ZDHHC20, CDH17, H2BC13, FCRLB, STXBP5, SERPINB8, ACADSB, ALG11, NR2F6, SPON2, ROCK2, NXF3, EIF5, CRBN, CORO2B, PAPPA2, LTBP4, MFAP4, OSBPL9, PRND, TARS3, NCAM1, SPCS3, WDR72, SKIL, SEMA3F, ZNF148, SYNCRIP, TSHZ3, WNT10B, LUC7L2, FMOD, PAPSS2, PHF20L1, ITSN2, MYO1B, CCNL1, RBBP8, SERPINE2, DDX3X, MBLAC2, HYCC2, OGFRL1, ZSCAN30, RTL1, TNFRSF14, PCDHGC4, TXNDC16, NCKAP5, ALKBH8, NEXN, PPP1CB, JRKL, DLG1, CHD9, RBM27, SNX24, RPE, HNRNPH1, MMP28, NRIP1, FN1, RCOR3, ZBTB6, SNRNP48, ADAM9, CCDC112, COLEC12, PLD1, BNIP3, SULF2, EPB41L2, PCMTD2, LIN28B, EPS15, PDE5A, ESYT2, APOL6, PCNP, NEB, SYNJ2BP, MOSPD2, GAS2, ADGRD1, BTBD7, CMC4, USP8, ADNP, KNL1, RBM25, HMGN3, WNT6, RBM12, NDC80, ATL3, YES1, GFPT1, ZC3H11A, PTS, NBEAL1, MED13, CCSER2, SLC4A7, CHML, DNAI4, BTBD8, H2BC6, NOL8, IL13RA1, ABLIM1, APLN, MGA, PHEX, RIGI, SETDB2, TUT7, S100PBP, SCOC, INTS8, LMO7, COL20A1, PIEZO2, ADAM19, GK, SMARCA1, PDE4B, RGN, SEMA3C, ZDHHC2, ZMYM6, GBP4, HNRNPH2, IRAG1, CLOCK, TMEM44, TTC14, ZFP2, MBD4, TRIM2, EIF2AK2, NRP1, CROCC2, GNPDA2, WARS2, ZUP1, OSR1, CALCRL, PRELID2, SCAPER, NGLY1, TSC22D3, DEK, SPARCL1, LRP6, PCF11, BCLAF1, ARHGAP20, TRIM59, SMIM15, ATAD5, PKN2, GNG12, TCEAL8, RAB8B, AFAP1L1, BBOF1, ORM1, SEPTIN11, ARCN1, GOLPH3L, RNF6, PTER, AKAP12, SSR3, TSPYL4, IGF2, CFAP210, BBX, COMP, PRKAB2, RCN1, NKAP, SRRM2, CCDC66, HID1, CUL4B, ANKRD13D, PCMTD1, EPM2A, CASP12, TMEM263, TEX9, IQANK1, STRN, PNRC2, SOS2, FLRT2, MT-ATP8, STAG2, TDRKH, WSB1, XRCC4, FKBP14, RO60, MOSMO, UBXN7, MCAM, VCAM1, SNX16, XBP1, DMXL1, COL27A1, ZMIZ1, FKBP3, MIER1, PCGF5, SBNO1, KLF9, RSPH10B, P4HA2, PILRA, CLMN, ATXN3, TMTC3, SMCO3, BEND4, SPARC, SETD5, PKD2, TENM4, HMMR, FMN1, CRIP1, SREK1, CCDC122, LUC7L3, CPEB1, FOXP1, PPWD1, TMX4, KPNA4, EFNB2, KMT2C, JAK3, CCDC141, METTL14, PDZD8, SENP6, CCDC77, ZEB1, YOD1, GLT8D1, POLN, WNK1, ARID2, ALDH1L2, GNAQ, TANK, DNAJC21, PRKG2, ANKRD49, TNR, HDGFL3, PYROXD2, PARP14, BCLAF3, STAM, SFRP2, ACADM, DNAJC2, KIF21B, APOBR, DNAJC13, NCOR1, SUSD2, ARHGAP32, CETN3, NPY1R, SMC3, CHD1, RNF141, CD46, FNDC1, SERPING1, WBP4, MAP3K15, SYCE2, SNAPC3, IFT57, TMEM184A, PABIR2, MALT1, CPSF6, HTATSF1, DRAM1, THPO, BLM, PBRM1, DLK1, ELMOD2, ARRDC3, HIVEP3, RBMS3, GNG3, LGI4, BTAF1, ADAMTS6, SULT1A1, PLP1, THSD7A, ETAA1, SSC5D, ZGRF1, KIZ, LXN, DNAJC1, MIA3, DDR2, PGAP1, SYN3, PDP1, NBEA, ABCC6, CCDC169, SLC66A3, NCOA7, RASSF2, SIKE1, LCAT, PRRX1, PLCB4, CEP135, AOC3, KRR1, CCDC186, ANKRD1, SOCS6, POU2F1, CPEB2, HECA, XRRA1, GPR17, PRG4, SNX13, VEGFC, CCND2, PPFIBP1, ERRFI1, HAS2, SOCS4, JADE1, RPS6KA3, NKAPD1, ATR, NAA15, ADAMTS5, TLK1, KIF5B, MATR3, PGBD1, HSP90AA1, PALLD, MIER3, PAK3, VILL, USP1, BOD1L1, EFHC1, HOXD4, ERO1A, TBC1D23, L3MBTL3, ATP1B2, CREB1, BAZ2B, TRDMT1, RUBCNL, NAALAD2, PORCN, ASXL2, UGP2, CYP39A1, ATG10, DIPK1A, CCNE2, ECT2, PLEKHA4, HCN3, EDN1, SMC6, DUSP11, RBBP6, SLC7A7, ZZZ3, ZBTB18, MAPK8, CDC50A, MARCHF7, ZBTB38, LRRIQ3, EMC2, VEGFD, ADAMTS9, NCAPG, GDAP1L1, LEKR1, MEIS2, ST3GAL6, ZBTB16, NAPB, CCDC88A, IPO7, VPS41, LZTFL1, SKA2, HACD4, TJP1, RAPH1, TBC1D8B, TAX1BP1, CCDC62, THRB, KIRREL3, FAM135A, SEC63, TAF1, EDEM3, PRR11, AIDA, FAM161A, TTK, CYLD, CSGALNACT2, HP, OAS2, DCP2, MR1, OSR2, TMED5, MCTS1, SS18, CNGB1, SLMAP, CIP2A, MOB4, SCRN1, GPR88, ALG10B, FNDC3A, SIRT1, CCDC82, IGSF9, PLXNA4, CYRIB

Column: PTR-40-6154-s001.xlsx-Sheet1-Unnamed_54
Genes (1504): CYFIP2, ATP6V1D, RPF2, MCM2, USP39, NLRP3, PIEZO2, NQO1, FLCN, TMEM126A, FAM20C, CYC1, FGF2, ZFP69, ARHGAP44, MYBBP1A, DUS2, ICMT, FGF18, RAB5IF, RNF157, NLK, OSGIN2, FXYD5, ACSL6, LMTK2, LAMC2, OGG1, TYRO3, FER1L6, RSBN1, PLEKHS1, NYAP1, TBC1D2, TRIM29, RCOR2, PLB1, ZFHX2, LIX1, SELP, CTDP1, CREB3L3, MARCHF10, RAB33A, PHTF2, CNKSR1, MTLN, F5, DRC9, LONRF1, TSFM, GLUL, TAFA5, ANGPTL6, DAB2, FITM2, RASGEF1B, OVGP1, GPATCH3, RELL2, ARV1, DYRK3, SLC26A6, HAGH, TNFRSF21, PSMD12, SLCO4A1, FTSJ3, CFAP184, HMGCS2, PRSS35, RECQL4, BRI3BP, STAC3, FCSK, KCTD13, AARSD1, THEM4, ST6GALNAC4, MEGF10, SPIRE1, MDN1, KLK10, SMIM3, SLC5A6, PPRC1, UNC45A, COX5A, SLC1A7, PFKFB4, STRAP, CD53, SHANK2, CD40, HOMER3, NUPR1, POGK, NOLC1, LMTK3, SIPA1L3, KLK9, LY75, SLC25A19, RBM38, CLCN7, ETF1, AHI1, AMD1, NEK10, SLC25A5, KLF5, MRPS10, SLC5A3, RRS1, ABHD6, ITPRID2, ATM, TIPARP, SURF2, SPRED2, IL11, STK39, GCH1, SRPRB, THBD, MANF, CNNM4, ADGRA3, PPFIBP2, ERN1, TENM4, PTPRE, PHLDA1, PTTG1IP, YAF2, LGALS3, KRT6A, TGM3, ADGRF5, HR, SENP5, LRP8, EIF1AD, PTPN22, KAT2A, TBR1, VAV3, DENR, HSPE1, INIP, DPP7, CRYBA4, HBEGF, GHITM, PTGES, PIP4K2C, TNFRSF12A, CHCHD4, GSTA4, TMEFF1, MAD1L1, MAP3K9, ACOX2, TMEM120A, PRDM9, RAB20, FTH1, TIMMDC1, SMYD3, MRI1, NAV2, ARPC5L, CALR3, MMP15, FRRS1, CAD, RAB43, CTNS, GPAT3, ATP10D, IQCK, BCL2L1, TUBG1, IDE, NCBP1, ATP6V0A2, ELFN2, SPRY4, ELMO1, XPR1, HECW2, ZBTB18, TRIM36, IL18R1, CCL25, VAC14, SMAD7, BCAT1, UTP23, POLR2H, GSTA3, NAGPA, SLC20A1, FNDC9, MMP3, NFKBIB, SRGAP1, FAM50A, CDH23, KDSR, SEPHS2, MRPS18A, GRPEL2, GCLC, IDI2, WDR75, SPNS1, MACIR, BYSL, CCR7, POLR3A, SLC20A2, ZNG1A, POLR2G, HMGA1, HSPA13, NDFIP2, THAP4, SHTN1, EGR3, CDPF1, TCN2, NEURL3, TTLL1, SBSN, SOAT1, GSTO1, TSPAN7, EAF1, CELSR1, STOM, CTSB, ERCC8, MTFR1L, SLC41A3, GNMT, MROH1, PPARD, PHC2, MTBP, FASTKD3, RAMP3, WDR70, CITED1, PIKFYVE, SLC14A1, DHX29, EEF1A2, UCN2, SLC2A1, DDIT3, NAF1, UBASH3B, MYL6B, EPHA2, ARHGEF4, ABHD1, BTG3, MEGF11, CRYAB, ZFPM1, LRP2, ADAM17, TMEM158, PABPC1L, SLC68A1, DNAAF5, SAMD12, PSMB5, POLR3E, PLPP2, PODXL, TRMT61B, DHPS, PSMD11, WDR3, TUBA4A, SLC11A2, GPD2, COBLL1, ARID5A, SMIM26, ADSS1, RAP1GAP, PLEKHM1, ATF1, GCLM, TWIST2, RARS1, RORA, ATG16L1, MDH2, SLC16A10, BDKRB2, RBPMS2, UBAP1, SEMA4B, CREG1, SEMA6B, HYOU1, PSMB3, ZCCHC10, STAM, CFAP298, ITPRIPL2, CNGA3, SLC39A2, LRP12, HERC2, CHUK, STBD1, GNL3, ABITRAM, NES, AARS2, MMP13, BAIAP3, RAB15, WNK3, CFLAR, PDCD2L, COASY, BBLN, TDRD6, PPIP5K1, CRABP2, RWDD4, ITGA8, NMT1, DOCK9, COPRS, CLBA1, CSDC2, GALC, ITGA7, VPS8, CDK17, GADD45A, UFSP1, ACP6, MTFP1, CEACAM1, ARL11, TLCD2, PCOLCE2, ZSWIM1, VPS37B, KPNA1, EML5, FKBP11, VPS50, ACSL4, SQSTM1, CRELD2, TRAF1, CLN8, CSPG4, CCDC51, COL17A1, MARK1, NAP1L2, FAT2, ALG3, ATP6V0B, SPRYD7, BNIP5, ODC1, SLC16A1, UTP25, XYLB, GSS, RNF11, ATP1A1, PDE1B, CTH, TRIM69, SLC67A2, EFHD2, PHB1, FEZ1, CERS3, IVL, DPY19L1, TDRP, FOSL1, NR4A1, NBL1, ATRN, DIS3, IL33R, DNAJA4, PRPF4, ABCC2, HMGXB3, DNAH6, SLC39A6, RITA1, GDNF, CDH5, CD300LB, CTSK, SLC35H1, CCDC22, HEATR1, RAB21, BDKRB1, KRT76, GALNT11, GOT1, CEP43, WDR7, HSD3B7, TMEM33, TOMM70, POLR1E, VPS26A, MUS81, NCKAP1L, LAYN, NUP54, MMD, EIF3G, OSTN, ESF1, NOL8, TPST2, RPN1, TXN2, CD177, ARHGAP24, MDM2, CDR2L, PLD3, RGS16, PIGW, ZC3H10, PPARG, ZNF697, HSPA4L, CCNY, RRP15, EPB41, NOP2, LRPPRC, RHBDD1, ABCE1, NDUFAF4, GGCT, GRHL2, RDH13, ATP6AP2, JTB, TAMALIN, FAM110C, EXOSC1, CREB5, SEMA6D, FGD6, EXTL1, LHX6, SRM, NAA50, SERP2, IPMK, TMEM81, ARFGEF2, SLC41A1, RAB37, RRAGA, FXR2, REEP6, HIPK1, NOP56, PDLIM1, PARVB, CNBD2, FERMT3, PDE2A, RPP14, ZPR1, CEP76, NUP62CL, AFG2A, NEU1, CMYA5, ECM1, DUSP6, ETV1, SEC11C, DUSP9, LANCL3, RNF183, CTTNBP2NL, AASDHPPT, BOK, SNX11, AFG3L2, EXOG, PARD6B, GDPGP1, NIF3L1, CARS1, CCDC116, HOXB4, GSTA1, GAA, SNAPC1, NPLOC4, SCARB2, NDUFAF5, SLC29A2, OTUD3, PTGS2, TMEM74, MEP1A, CPOX, MYOM2, OSBPL2, LGR6, AZIN1, MRPS18B, DHX37, ADCY7, UBE2F, CYTH4, PWP2, DNAH10, SDAD1, ERO1B, ENTPD5, FMNL1, ADORA2B, PLEKHA1, VWCE, LEPROTL1, AMPD2, GPN2, GPRC5B, TAF6L, DMTN, GRHL1, PNPLA2, ITGB1BP1, ABHD12, OLFM1, OBSCN, LAPTM4B, FNIP2, TOM1, PLA2G7, DNASE2, PTPRU, NXPH4, RGS17, TACC2, STRBP, HELQ, SCAMP1, SLC46A1, FOS, B4GALNT3, NKAIN1, ATP6V1B2, GPR84, DCUN1D3, TRNP1, BCL6, NR2C2AP, YRDC, LIMK1, WNT9A, CD93, KCNMA1, FABP4, MRPL16, ATP13A4, HTRA2, ORAI2, CTSL, SERPINE1, CD274, PI4K2B, DYRK4, PLP1, PGAM5, RASSF5, TFRC, AQP8, ATP6V1A, ANGPTL2, SLC11A1, CDSN, SORCS2, CD24, LEMD2, PPEF2, ATP6V0E2, UVRAG, JAM2, PRKRIP1, LTA, GRPEL1, RNMT, MFSD2A, FASTKD4, UTP4, PDIA4, PSMD1, NR1D2, QPCTL, CLDND1, CHKA, AVL9, CSTL1, ARL5B, ITGA2, PRMT7, PFDN4, ABCD4, SLC37A2, SLC66A1, BTC, MICU1, CTSD, ATP8B4, DOT1L, BTG1, DUSP16, NARS1, GLMP, ATP6V1C1, NOMO1, MYRFL, NCEH1, TMEM171, ARC, NLRC5, TMEM38B, BLTP3B, SDHAF3, KCNN4, PPP1R15A, CYB5R1, STN1, LDLRAD3, PSMD14, LPCAT4, HHIPL1, TGIF1, DKC1, TMEM179, UBL3, AEN, NAPB, MFSD11, TMEM151A, VPS11, SF3B4, HEXA, DDRGK1, TGFB1, RRN3, GML, SLC1A2, GSTA2, ACOT13, HOOK2, MOSPD1, TBKBP1, CISD3, MYO10, CAMKV, METTL13, CD300A, BPNT1, TECPR1, FTL, MCOLN1, VWF, ARG2, ENPP4, LGALS8, FOXK2, PDXP, RPP40, PDZD7, LINS1, PRTG, MMP10, CADM4, DNAJC2, RABGGTA, CPT1B, PLK3, ALG1, LGI2, HYAL1, LPIN2, SAP30, SLC48A1, NAGLU, DNAJC22, BPIFC, ATF6, SRC, TXNDC16, DEPDC7, SLC38A7, SPHK1, GPC1, RPS6KA2, MARS1, PARVG, KLHL21, NOP16, PTGS1, AP1S3, COA7, PLEKHA3, TMEM41B, GET3, ICA1, ELOVL4, BCL2L15, SIX4, WBP2, SLC10A3, TNFSF13B, SGMS2, EIF2B3, AKIRIN1, DNAH17, ZFAND2A, B4GALT7, PLIN2, GAREM2, UAP1L1, KCNAB3, TEDC2, NXPH3, FAM220A, PFAS, CCDC38, MPI, UTP15, RAN, RHOC, DCUN1D2, RBPJ, LRRC59, SLC45A3, TM4SF1, SCML4, UTP20, EID3, EEA1, CHRND, TNS4, MTDH, WFDC3, UTP14A, RASAL2, PIGM, SH3BP2, NOL9, SLC8B1, TEX2, AFG2B, PSMD7, LRRC24, GPR137B, SRXN1, CMTR2, PSMC2, LY96, BTBD10, PHGDH, PDCD2, RRP9, ALS2, SPRED3, TAF4B, SERPINB2, DGKH, NR1D1, SRPK1, ITGB2, CLPP, FOXC2, BUD23, TNNT2, LCP2, STARD5, ARHGEF5, RCC1, LCP1, ADAM19, CDKL3, MYO5C, HAX1, CDH17, GNPNAT1, SLC30A3, PSPH, KLK7, GPT2, ATF3, RASGRF2, MANBA, SLC16A11, SLC22A23, ERRFI1, RND1, ANGPTL4, PATL1, STX3, DNMT3L, NOL10, VGF, INSL6, HKDC1, ASNS, EPG5, TOMM40, MAST1, SLC38A12, SYT7, SGPL1, PTRH1, SLC6A8, SDCBP2, CSTB, TCIM, NPC1L1, GPATCH2L, CYCS, NUFIP1, CLN5, MLX, MSMP, GTF2H1, RAB11FIP1, PRR18, CTSA, NT5DC3, GARIN1A, PNKP, CSF1R, AARS1, HDHD5, TMA16, NAA25, TRIM37, TRIM66, LCK, HEXB, CSF2, PRKG2, JADE3, ETV5, PSMD5, LPIN3, IER3, SIRAL1, PRRG4, INAVA, SLC35F6, TBL3, MCTS2, GPR149, RMP64, HCCS, RUSC2, AMPD3, SPTBN4, ESD, AIG1, ATP6AP1, WASHC5, PTPN5, SAT1, FARSB, PRDX1, EREG, IVNS1ABP, NIPAL1, ITPRIP, CCR1, METTL22, ARL4C, MFSD1, EXPH5, SERP1, CD44, TCN1, LRP4, SLC25A33, CCDC40, DNER, SERPINF2, OSER1, COMTD1, POR, NHLRC3, SNX22, PRELID3B, LRRFIP2, PIK3R5, QTRT2, ALS2CL, FAM241A, PGAP1, ABCC4, MYOF, ARHGAP45, HK2, ENKD1, PFN2, CBR3, NKIRAS1, PAQR3, RPS19BP1, CCDC170, MINDY3, RUNX1, NPC1, NECTIN4, ETS2, DDI2, RAP1B, MTRR, OPTN, PLAGL1, ITK, CLCN5, FGF21, UCHL3, HSPBAP1, LYSET, FKTN, YKT6, COL14A1, MAPK6, INTS11, ACADL, MRPS6, GNPDA1, RTN4IP1, GRWD1, RAD9A, CFAP74, SPP1, BPGM, BATF3, CCDC86, SAXO4, MTMR10, MAFG, OTOG, FOXN1, ADRM1, MCRIP2, ABTB3, BCAR3, CYP1A1, HOMER1, SLC22A4, SLC16A13, DISP2, HAL, UPP1, STC2, CTSZ, MRTO4, PLAUR, DUSP12, FOXL1, GPRC5A, PRMT3, DDX18, SOAT2, ABCF2, EEF1AKMT4, UBC, EVA1C, ALKBH2, SACK1E, HGH1, PARL, OGDH, PLCB2, PCNX4, EEIG1, PRKAR1B, LSMEM1, ASTN2, DUS4L, RAD23A, PRSS16, PTPN21, SAMD8, FKBP4, TES, CCDC124, SLC39A10, GALNT7, MAP2K3, PRKX, HSDL1, CRY1, PPA1, SCX, CMSS1, PSMC4, SLC7A11, GNS, XDH, PARD6A, TDP1, NIP7, MPHOSPH10, OLR1, SRFBP1, HMOX1, HSP90AA1, NOC2L, ACAA2, NCKIPSD, PTGES2, MFAP3L, ERLIN1, PRSS22, PLEKHB2, ANKRD66, PTGES3, HIVEP2, TIGAR, TRMT10C, SH2D6, NXT1, GFRA1, GFER, MYO19, ABHD3, RAB39B, HVCN1, PFDN1, EFL1, HUS1, XPOT, IL12RB1, MRS2, PSMD4, NHP2, KCNJ12, SLC43A3, RHPN1, ORMDL1, DHRS3, BLVRB, LIPG, PIP5K1B, KCNH1, LYAR, DGKE, FAM171B, SHMT1, SERAC1, ALPL, HMGA2, NEDD4L, DAGLA, WFS1, HAVCR2, SINHCAF, PLAA, COL6A5, MTRES1, TMEM268, FNIP1, COL7A1, ZBTB21, BFSP1, CHAC1, EIF4EBP1, ANGEL1, RNF43, NFATC2IP, DNPH1, MAK16, SLC35B1, SLC6A9, WIPI2, GTPBP4, IGDCC4, PSMC5, TEX14, MTM1, DUSP10, PUSL1, VMA12, LAMP1, ACOT2, ARHGAP22, ECEL1, PIGF, PPAN, ABCB6, TMEM132A, LTV1, SPRY2, NGF, PLA2G4A, TMED5, SLPI, DUSP1, TMEM202, GLA, VWA3A, GEMIN5, TRPV3, PLEKHH1, SHQ1, IL4R, VAT1, SGTB, FAM185A, E2F2, YPEL5, TCF23, CD63, SHMT2, TAF7L, GRN, PIP5K1A, SLC52A2, ABCA5, DERPC, FOSB, PADI2, RFLNB, USP31, AKAP6, CABP1, SLC26A11, RAD51C, NEO1, DUSP4, IPO7, SLC25A28, MOAP1, FGFR1, KCTD4, PPP1R3F, TARBP1, TMEM150A, BCCIP, DLGAP2, CIAPIN1, PCGF6, GGA2, RENBP, ACKR2, PHOSPHO1, RBM19, SSX2IP, CCT3, RRP12, CFAP161, SLC25A37, SLC35E3, PRR7, DDX54, DUSP3, DUSP2, ANKRD61, TALDO1, MYCL, DUSP5, LIF, LACTB, ATP1B3, CERS2, ASGR1, ANKRD33B, MYLK2, DDX31, ZNRD2, ATG9B, TIMM10, SEMA3G, SMCR8, TECTA, GDPD1, SHKBP1, NYX, MIPOL1, IFITM10, ASCC2, MSH3, MAFF, SNX30, KLC2, TMEM120B, MOK, SGF29, IFRD1, YARS1, ATP6V1F, DOK7, SLC35F1, DDX21, ACCSL, EMILIN2, C1QBP, FUCA2, ORC2, PNO1, DNAJC12, EFNA1, HTATIP2, LRRC27, CCBE1, ANKRD9, TNFAIP2, SERPINB10, CRCP, BAG1, SLC25A25, ABL2, HDAC4, ETHE1, MREG, ORAI1, DCTD, ALPI, PEX11A, MOCOS, HGSNAT, PLET1, LETM1, SLC12A8, NOCT, HILPDA, CHORDC1, ZMYND19, FOXF2, ATP6V0C, MON1A, AQP3, NSUN2, RBM28, BAMBI, EPS8L2, AMDHD2, TSPAN12, HSPA4, HPDL, UBE2T, RAD23B, ELFN1, POU2F2, SLC12A9, KANSL2, SERPINI1, HSPH1, EIF6, IL36G, ACTR2, CSF3, PALS2, GREB1, SSTR5, ALOXE3, TOMM40L, WARS1, QRSL1, EPS8, BTN1A1, RELT, SETD6, PPIP5K2, WDR93, PTP4A1, LYRM9, AKNA, ACSBG1, MPP4, BID, SMURF1, CHD7, POLR1B, EEF1E1, C2CD2L, GEM, PLA2G12A, GBA1, ITGB7, NCS1, POP5, IGFBP4, TTC39C, SEMA7A, PTPRN, TMX2, ERP27, TSR1, SEMA5A, CYP2U1, CPE, MINK1, LRRC8D, CSRNP1, TRMT61A, IL1A, ALG2, CDK18, NOC3L, PKP3, RIOK2, NGEF, FAAH, HSPA5, MFSD6, PSMD2, P2RY2, FLRT3, TRMT6, KCNH2, ABCA6, EIF5, PSMB6, APBA3, SMOX, PDPN, TMEM154, CHD5, ATP6V1H, HDAC6, SLC4A8, ABTB2, FRMD4A, TRIB3, PKN3, EMP2, PLEKHO1, TIGIT, NARS2, ATP1A3, DNAJA3, LRRFIP1, ETV4, WHRN, ABI3, ERC2, OSTM1, PROCR, DNAJB11, TBCEL, LRRC8B, CHST11, JAGN1, MARK3, PUS1, SLC39A4, FSD1, UPK1A, MEX3B, CIAO3, NDC1, NOL6, SYT17, IGSF9B, RNF225, SLCO2A1, TRAPPC2L, CDK20, GOLGA4, NAV3, NECTIN1, PSME3, TEAD4, MPZL3, RRAGC, SLC27A1, GREM1, ATF6B, SLC4A7, PPEF1, PRDX6, GABRB1, TBC1D8, GRTP1, SLC61A1, ZCCHC4, TOR2A, CDCP1, URB1, NABP1, KRT8, DLGAP1, SDHAF1, CD68, SGSM3, CNDP2, PVR, ANPEP, GSTO2, IL18RAP, ADAM8, GSDME, SLC39A11, AHCYL2, ZC3H8, RHEBL1, TANC2, LYST, HTRA1, LIG4, FHDC1, CTSW, S100A3, SCG5, CIB1, TOR4A, SLC3A2, KCNJ14, GIPC2, CIART, GJA1, CCDC85B, EFNB3, OSGIN1, SLC19A1, RNASEK, BRI3, TNFRSF4, LRRC4B, SLC40A1, HRH1, WDR12, PPARGC1A, BAIAP2L1, DPH2, TTLL7, CLPTM1L, PINX1, GK, TAL2, PRXL2A, IFRD2, RIOX2, GSTA5, HSPB8, CCNE1, MTHFD2, RAI14, SCO2, TXNRD1, TENT4B, ATP6V1G1, ABCC1, CIMAP1C, PHOSPHO2, LAMA3, MLKL, RAE1, ERCC1, PSMA3, TMEM192, WDR74, KLK6, GDAP1L1, SLC17A5, PACC1, DCUN1D4, HTR2A, DGAT2, ZSWIM7, UTP18, UQCC2, CYSTM1, DNAH2, RNF32, PLEKHG6, NUP93, RPUSD3, RAP1GAP2, THUMPD3, NME1, PMM1, COQ10B, CASTOR2, OIT3
